Paper: PMC6369536 (part 4 of 4)
Source: Rummagene, which extracts columns of genes from supplementary tables. Genes are given as human symbols even where the study used another organism, and not in the table's order.

Column: LSA-2018-00228_TableS4.xlsx-Summary_aKG_Effect_DEG_Lists-143B_RMA_process_1365_DEGs_included_exclusively_in_Down_rho_0_rho_aKG_Null_Effect
Genes (1240): AGO4 ARVCF RPP30 RHBDD1 IGF1R DNTTIP1 EYS TRIM16 TNFRSF25 SUMF1 TPD52L1 GNG4 IL13RA2 MAX FXR1 SNAPC3 EIF4EBP2 LRRN1 TTC5 LPIN1 AMPD2 MINK1 WFDC10B FBXO10 C15orf40 DDX19B LOXL4 CAMKK1 NFIB RBP7 CADM1 FNDC5 GTPBP2 SSTR2 NDRG4 LRIG2 GLYATL2 ADRB1 GRAMD2A CXXC4 BTBD18 TRIM33 RALGAPA1 SMOC1 ERC2 FAM124A PPARGC1A ADGRG6 ACSF2 RNF32 GPSM2 IGSF3 CCDC50 LSS NRG2 CCDC102B TNIK CFI ORC4 LGALS3 SSBP2 TAF8 ZSCAN18 CPS1 RNPC3 SLC16A1 ABCB4 GSTA4 GPRIN3 LIN7A PSEN1 PDE9A BLTP1 ZFAND5 ARG2 ZNF136 ATP5PB ZNF562 ZNF354C PRKG1 NCOA6 ADPRH ACO1 TTLL5 CR2 KIF27 ZNF254 SLC30A4 DTX3 SNX33 VWA5A ZFP82 LOX PGF TMTC4 NUBPL MTHFD2L ARL10 FGF11 NPY1R ZNF83 SOX30 ABCD4 ANKRD6 PRR14L USP44 ZNF140 ATP13A4 WDR47 FAM241B CAAP1 RNF112 VPS13C ZMAT1 LARP1B BBC3 SERPIND1 PCSK5 THEM5 AKAP5 TBC1D16 ARL3 RPS6KA2 CLCC1 AVIL GTF2IRD2 SH3GL2 C6orf132 IGDCC4 CATSPERE STC1 EPCAM CCDC184 PLEKHH1 MR1 NT5DC1 ARHGAP6 BCL2A1 CEPT1 MEF2C DEPP1 PASD1 STRIP1 ATG14 PPA2 PLCXD2 CHRD NDNF PROX1 CALCOCO1 ZNF567 NR2E1 SAMD13 TRPM6 BEX2 OVGP1 AP1AR ABTB1 ZSWIM4 ZNF14 B4GALT4 ELMOD2 CYP2J2 SLC25A45 SLC22A15 ETV1 SLC16A5 ZNF573 AGPAT4 DCAF5 FAM13A IL31RA JUND LRRC75B GATB REPS2 GSTM4 BIRC3 DDX10 PLCG2 GCNT4 HOXB8 EXD2 L3MBTL1 GDAP2 FGF19 C14orf132 FREM2 STAMBPL1 IFITM1 ZBTB5 CLEC2B RAB11FIP4 HGF CCDC14 STOM CYP26B1 FAM209A NARF TAF9B SCN3B DOK6 SLC46A3 PROM1 UQCC2 TTLL11 CAPZA1 OPTN KLHL5 ZDHHC21 MMAA ARRB1 RNF180 DTNA PRDM5 ADAMTS9 PLEKHG1 SGPP1 ENPP4 SH3PXD2A GPR155 DDR1 XPNPEP1 PARVG SERPINA3 CFLAR CCL2 ZNF697 RNF144A SLC44A5 OTUD4 TRIM69 PRKD1 NMRK1 ZNF397 TRMT5 FLCN FOXN3 BBS9 ABAT ANKRD44 RNFT2 BDKRB2 ASAH2B UBE2R2 EIF4E TECPR2 MMP9 CAMK2D SENP2 P4HA1 PIGZ PAPOLA PPARA TMEM87B PPM1A MAP4K4 SFXN3 SLC2A10 TIAM2 SP110 SRGAP2B SERPINA10 MIPOL1 MAP3K9 MLKL MAP2K4 COL9A3 MYO1D MREG ZC3H12C CHURC1 RAB4A C4orf36 ATP8A1 CNTNAP3 KCND3 CLIC6 NINL CCDC90B ZNF536 GNB5 ZNF320 PAOX GALNT16 TMOD1 ZNF385B F2R TRABD OGFRL1 HLA-DQB1 RWDD2A WDR19 MICAL1 PIK3C3 FGF12 PARP9 MOB3B GCH1 TTC23 PPP2R3C RUBCN CD8A GCNT2 MEIG1 USP30 SPAG8 PPP2R5E RNF217 TMEM219 STXBP3 BRWD3 PRMT2 MAP4K5 CTTNBP2NL NACAD ATRX PTK6 YPEL1 SEMA6A CCNDBP1 VEPH1 BCL2L13 IL17RB TNKS2 CERK PCED1A STX1A ZNF852 ADD3 LMLN COXFA4L3 LRRC37A3 SLC1A1 PARM1 SYN2 ANG CORO2B PLD1 PAPLN FEV DDB2 GAD1 C9orf72 BBS1 TRNT1 NBPF3 ZRANB1 ZNF85 FHIP1A DYM FKBP7 GRAMD2B PRKCH PPP2R5C FEZ2 ACVR2B ABHD18 PYGL AMN1 SLC15A2 MFSD6 DELE1 NPY5R MARVELD2 TXNDC16 ELL2 GPHN ZNF431 MAL ZNF814 GLDC RFLNB ZSCAN30 PATJ ZNF33B IDNK TANK AP4S1 YY1 HERC6 HOMEZ DUOX1 STAT6 AHCYL1 HCLS1 SLC12A6 JADE1 PAQR8 MXD4 SSH2 HLA-C CDC14A SULF2 B3GNT5 KCNB1 ENTPD5 SHF CRACD CSF2RA TGOLN2 ARHGAP44 AFG1L TLCD4 PPM1L ENOSF1 HSPBAP1 KDM4C ANXA9 ZNF518B AGO3 EPB41L4A MAML2 LAMA5 PAN2 LRRC37A2 HLA-E ZSCAN16 COQ2 GOLGA8N BRMS1L RAB3C TMEM225B ZNF793 CXCL2 ROBO2 UBE2J1 NXPE3 ZBED11 GSTM2 ABR DNAH5 MOV10 HECW1 ACOT4 AGR2 NPC1 CPD FLT4 ZNF234 CRELD1 STMN2 SSPN DMAC2L SUSD1 SLC25A51 TRERF1 RAI14 CYLD DORIP1 ZC3H14 YWHAH KANSL1L KRABD2 DCAF10 SLC9A7 PPM1K NEFM INTU TPGS2 SLC41A2 MAN1A2 TTLL7 PRKACB TNFRSF10A TP53BP1 PDE4DIP SLC45A1 PIK3CG KCTD20 RBFOX2 PDE5A IFI27L2 GABBR1 DCHS1 DIPK1A SHC2 CIPC FRMD4B RNF128 FAM161A MAP3K3 IP6K2 TIA1 ZNF84 ERMP1 GNAT2 EML5 EIF5A2 SNX1 PLCL1 IGFBPL1 ZNF185 KIAA0930 GCA ZIC4 ATM PPP3CA METTL14 ENTREP2 EPB41L4B SEMA4D EIF2S1 HECTD1 HMGCS2 RBP4 PIGL CARF DBNDD1 AASDH IQCH B4GALT1 ARHGAP5 FIP1L1 RPL28 ZFYVE26 BACH2 RBMS3 RGL1 TOM1L2 KLHDC1 H2AC25 COCH MCOLN3 UBN2 KIAA1217 LEKR1 ST6GAL1 CACNA2D2 KLHL22 ZNF625 SLC39A4 EEIG2 KHNYN LTB4R PLEK2 TTC9 NFATC4 MCTP1 CHFR ZNF410 CTHRC1 OR2L13 SYTL5 CEP126 CGGBP1 ZXDB TRPC1 ZNF134 TMEM167B AMPD3 MANBA FGF2 DDHD1 BBS7 ENPP5 ZNF606 CCL20 SMARCA1 DRC4 PHF10 NUP62CL SPATA6L LRTM1 SLC12A5 ICA1 SOS2 TAF13 MGAT4A DGLUCY FAM162B IRX4 B4GALT6 FBXO34 WNK3 LAMA3 ARID4A SRSF5 ZNF224 GNAI3 SEC31B RNF38 MAP3K8 CHST9 C12orf56 TRIM9 ZNF416 BACE2 YPEL3 ABHD4 CSRNP3 VANGL1 WLS ZNF264 ZNF250 TIFA ESR2 ZHX2 MATCAP2 RET ITGB5 SLC24A5 CARD6 MYL12A KCNA2 HES1 TMEM185B GLTP BAZ1A ZKSCAN7 THBS4 ZNF326 ATG16L2 ZNF599 MTUS1 FBXO9 IMPG1 DOCK8 BCAS2 PROX2 VNN1 SORT1 KCNAB1 CECR2 COL2A1 NKX2-1 C2CD4A RGS12 NSUN6 TRPA1 RASA2 CCDC92 PNPLA6 SLFN5 FBXL2 CARD8 TTC33 MYO5B NOL3 VSNL1 CLTA TBC1D9 NTNG1 C17orf100 WNT2B GLDN BBS2 A2M RASGRF2 FYCO1 TTC28 PAQR3 RDH11 MERTK BTN2A2 CYP4V2 ATP6V1D RETREG1 RAB3IP MOCOS ZBTB25 MSRB2 MAPK11 NUP210 SLC25A42 WFDC3 LTBP4 ALPK1 JUP DENND4C SLC38A6 UBE2QL1 ABCA5 SPRED1 RGL3 PHGDH WDFY3 TP53INP1 ANKEF1 SH3GLB1 KCNJ8 DNAH7 ZNF704 B3GNT7 TET2 SCD5 GREB1 FAM219B HID1 TNFAIP2 TTC8 SLC10A1 MGST2 ZNF165 AIG1 CYFIP2 ZIC1 ESAM EPCIP HOXB9 GSTM3 BRD10 ZNF160 ZNF529 EFNB3 LXN CCNYL1 EPS8L1 ARFGEF3 CELF4 SBF1 SQOR MAP2 PFKFB4 RNF150 LRCH3 MACROH2A2 ARX VTI1B TMEM108 MYO6 COL4A6 PLA2G4C KCNT2 TCAIM KIF5C CDS2 SACK1B ZNF813 STRC ODF2L MED6 TRADD ALDH1A2 PRR18 LZTFL1 MMAB ZBTB4 SIPA1L2 DNAAF11 CLDN23 ALDH6A1 PGPEP1 ISYNA1 MEDAG RALGAPA2 SNAPC1 NUDT3 WDR59 NUDT6 ZNF718 PDE3A INPP1 PTPRO COL13A1 TRIM21 TIGD1 FAM219A STARD9 ZNF138 SHTN1 DSC2 FAT4 BFSP1 ZNF75A APPBP2 HDX CFAP43 SLC25A27 RUFY2 ZNF286A ADAMTSL3 AMN IRF9 SIPA1L1 MAOB RTN1 KLC1 HACD4 PIGG STRN3 LAMTOR5 ZFP57 LAMP3 DZIP1 SLC49A4 RGS9 DDX20 PGGHG PIP5K1B SCUBE1 SAMD12 WIF1 PFKFB2 WWTR1 DEPDC5 FBXL20 CFAP96 SYT9 CRISPLD1 KIF1C DICER1 ANKRD22 AGTRAP RGL2 ZNF862 DENND2A ENPEP DNAJC18 ZNF543 FOXL2 RNF213 ASTN1 ZNF251 TUG1 DLL1 CAST ZNF546 MBD5 KLF2 GOLGB1 JAK2 ZNF510 DYNC2I1 SUZ12 EXPH5 ATXN3 CAMK1 TMEM267 COL8A2 SYNE2 CSF3 HIF1A GDPD3 TIPE3 WIPF3 CORO2A IFIH1 CA8 RNASE4 DSG2 PTGR3 N4BP2L1 DDX60 MPZL2 WDR72 LHFPL4 CDC50A ZNF419 FERMT2 CD69 FAM120B KLHL7 MAP6 AKTIP OSCP1 AP1G2 APOL6 FADS2 RASSF2 WDR73 KIF21B EBF4 TRIM36 RNF212B LRBA BRAF FOXRED2 C5orf63 CITED2 TBXAS1 HSPA1B NRAS DDX56 CNR1 STAP2 TNFAIP3 FOCAD TBX15 GLIPR2 BCL3 SERPINI1 RGS3 ZMYM6 MANEA VIPAS39 FAM120AOS TMEM242 GPM6A SPINT1 PLLP TNF MOAP1 HOXD1 NPNT DRC11 ZRANB3 AK3 SIRAL2 IL18R1 MPZL3 SEL1L C9orf85 AS3MT QPCT IFI16 ARIH1 IFT80 SEPTIN8 BBOF1 SLC25A24 SLC26A11 C10orf88 SIKE1 CXCL3 RRAGA C1RL CRBN HS6ST3 VPS8 IFT27 SNCA DHRS7 MT-CO3 RNF141 TMEM171 STING1 AFF1 C1orf115 ZNF420 NUTF2 SLC25A29 GSDME NPAS2 C12orf76 L2HGDH STRN BMF MAN2A2 CHKB ZMIZ2 ZNF253 CCDC125 GTF2H5 PARP14 BTN3A3 PCGF3 PYROXD2 APOL2 KCNMA1 SAMD3 SCFD1 ZNF385D DNAJC28 WDR3 ORAI3 RAB27A CAPN3 PHACTR2 SYNJ2 GRIA4 GNG2 SULT4A1 NIPA1 AK4 OCLN ENTPD3 ASB14 RIGI PNMA1 LARGE1 PCDH10 RNF207 CMTM1 ZFYVE28 ZXDA METAP1D ERCC1 ZFP90 RAP1GDS1 BLOC1S6 SLC33A1 NR4A2 ZNF440 PRXL2A ANKH PAK2 GRAMD4 APH1B ELAPOR2 KIAA1958 AZI2 ZNF732 GEMIN2 ARSK SMN1 CCDC191 DTWD1 SUPT3H HSD17B11 ZNF853 PRCD CRKL EPS8L2 ATP2A3 DNAJC6 CFAP52 SNX21 NEGR1 KCNK10 UBA6 JAKMIP1 SLC8A3 GLRX KCTD21 PDE11A ARFGEF2 LPAR4 ICOSLG PDGFRA LRP10 SEC61B RPS29 SLC27A2 PTGFRN CSDE1 ZXDC EDEM1 ZFYVE1 DENND11 FRA10AC1 NFKBIZ RAD51B KDM5C DUSP18 TRO ST6GALNAC3 LPAR2 MEGF6 NR5A2 HLA-B PMAIP1 CALCRL WARS2 TMEM156 CELSR2 C6orf120 VEZT ZNF19 RPH3AL MAN2A1 APBA2 TGFBR3 SCARB2 WIPF1 TRIM2 FER BMP8B SLFN13 DAPK2 ULK2 RGP1 CXCL1 CYGB ZNF266 AMT PTPRN2 BRD3OS PRKAA2 EDIL3 IGSF10 MAGI1 PLEKHA7 DNAAF9 PSIP1 GPX2 ENY2 NAIP SULF1 USP45 CCDC146 CRYZL1 REG4 ZNF658 SLC38A4 ABHD12B MRPL42 HIP1 PROS1 SGCB RFPL3 BAALC STAU2 BBS12 SLC27A6 LEPR C16orf46 TMEM170B PSMA5 STXBP5 GSE1 NFE2L3 PLEKHH2 RAB15 CTSK DENND2C SCARF1 DENND2D ATOSA LMO4 UNC13B GSTM1 DGKQ SPTLC2 BDH2 FAM177A1 METTL6 FILIP1 ZNF711 ZNF382 CCNG2 TP53INP2 ACACB FAM149A C2CD4B DTX4 ZBTB22 TMEFF2 RSBN1 RASD1 PKP2 SKAP1 STAT5A PIK3IP1 TFDP2 ERO1A ITPR2 MOXD1 TACC2 DRAM2 CASTOR2 SALL4 CSF1 SIRT5 USO1 HPGD LIMA1 ZNF222 ITGA11 ZNF827 ADAM21 B4GALNT3 ZNF396 CFAP58 ITGAX DNAH11 CELF5 EVC2 C1orf21 SPIDR MINDY2 DACH1 SFI1 H2AC15 DTX3L OTUB2 PHF11 KLHL28 SH3BP2 TSPYL5 ATL1 UBE2D3 DNAJC12 SLIT1 NTN1 NIN QTMAN MLXIP RHOF NFKBIA VAV3 HIPK1 MDH1B C2orf81 TNFRSF1B RAB6B FAM117B JAKMIP2 MST1 TMEM150C GHDC TSC1 GAL3ST4 ZNF232 COBL TMEM121B FAHD2A MAPK12 CAPN12 ECHDC2 NIPSNAP3B GPR19 LRRC28 NEK9 PLAAT3 KCTD7 RPS15A ZNF155 NPR2 RIMKLA OSBPL10 AHRR HDAC9 ZKSCAN3 NATD1 SETD7 RAP1A TM4SF20 NEK11 CHN2 GAB1 SHC3 CXADR PLCG1 IL17RD EFNA5 OSBPL2 TMEM132A RAMP2 LACC1 ELF2 LANCL3 AGTPBP1 ZNF514 SARM1 ST8SIA4 ZYX ROR2 AP4B1 RSPH9

Column: LSA-2018-00228_TableS4.xlsx-Summary_aKG_Effect_DEG_Lists-143B_RMA_process_441_DEGs_included_exclusively_in_aKG_Diff_Effect
Genes (398): TBX3 SPC24 DPYD POLA2 IDH1 SLC39A10 COX5A ORC1 HERPUD1 POLI SLFN11 LY96 STN1 PLD6 CLK4 PTPRF POLR2L BAG2 COQ10B SERTAD4 DSP RBM15 TICRR PGLS PSMC3 CD93 NMI SGK1 ADGRB3 CLCN6 EBAG9 NIPAL4 PDZD2 SC5D CHAC2 KLHL24 TACO1 ESX1 HOXB6 HSPA2 SCAI ZNF451 HOPX PIK3CD SIM2 GRIP1 SLC26A7 WNT7A RAPGEF2 TRIM27 UNC5B HSPB1 CYP27C1 SPHK1 ADAMTS1 PRR9 NREP NFATC2 XKRX ANKRD36B PHLDA2 POLD3 MRPS34 RAPGEF4 COL7A1 IL1B PSMA3 ARRDC4 GARRE1 ENDOV FGF9 ERN1 MYH3 ACOX2 FGFR1OP2 MAGEA6 TCEA1 PHB1 C21orf58 HPSE TOB1 SMAD7 VASN ZBED8 EID3 PCDH7 EIF1 PNRC1 EML6 COL5A3 FAP FAM174B VLDLR MED28 SLC1A4 LIF FGD4 DTL DLD SFXN4 PRRG4 TMEM178A KRCC1 LRATD2 CBX2 FAM43B SOWAHC MTFR2 RSPO2 CYP2U1 ENO2 SNN PLPP6 COL27A1 PNPO NEDD9 CCDC32 LRIF1 AKR7A2 RBM39 ACKR3 KBTBD6 RNASEH2B PDS5A LSM7 SLC2A3 DHTKD1 CTC1 SUN3 MBOAT2 HIRIP3 RMND5B TIGD7 DOCK3 ZNHIT1 ZNF268 CCNL2 SERPINE1 GINS4 CSGALNACT2 FOSL2 AOX1 ANKRD36C DLX1 RGCC PRKDC PTHLH SHROOM4 ZNF407 TMEM107 DLC1 TM4SF1 LPAR3 POLE3 IL24 ATOH8 TRIB3 DST SEMA4B TSPYL4 HNRNPF JMJD1C CACNA2D3 MAD2L1 TUFM SPATS2L TRAK1 SRGAP3 LBH SUV39H1 LCTL ITPRIPL1 POMZP3 PAK3 ARHGEF26 GABRE GASK1A PPP1R12B IL1A SLC6A6 EXO1 SLC4A4 SUFU JAKMIP3 GDF11 KLF13 IFT81 HIVEP2 ITSN2 SLCO5A1 CBFA2T2 MANEAL SNRNP25 IL6ST ANKRD10 ATP10A IRX1 KIF20B LTAP1 CENPW CRTAP CDCA8 ATP7A TM4SF18 KITLG OXCT1 MAGEL2 TRIM59 ADAMTS6 MCTP2 RRP36 ZNF776 C1orf52 TOR1AIP2 MEGF11 ATF7IP2 CCND3 CAPRIN2 TCIM SCN8A GOLGA8A FAM174C DAAM1 DLG1 KDM6B BAZ2B PTGS2 NRROS RERE SH3TC2 TRIB2 KSR1 FOXF1 PLPP3 VEGFA HSPD1 H2AJ TBC1D32 NLRP3 TIMM8B MANSC1 ALCAM JARID2 HPDL MMACHC FRAS1 SOX13 CCDC15 CDKN1A MICOS13 NOX4 DUSP6 BPGM ABCG1 SYCP2 SH3GL3 ELOVL6 FANK1 ASF1B EFHB MAGEA3 BHLHE40 ZNF107 HAS2 TRAPPC4 ZMYM2 TTC39B FCRLB PALM2AKAP2 ZBED4 NALF2 SLC7A8 LETM2 SLC5A3 NOL4L PDGFD UNC5D GSAP ACTL8 POLR3K TTLL3 SPATS2 DGKE GLIS3 DNAH1 UBE2L3 PANK2 PSRC1 RHOB SVIP KBTBD11 MAML3 ETV6 SKP2 CLN8 PDE12 ISG20L2 ZNF175 PLPP4 PPP2CA PTK7 DMTF1 BLID INSIG2 ZNF700 PCMTD2 PFDN6 TFAP2A NAP1L3 JHY H2BC5 CDCP1 SAXO6 SLC38A2 H4C2 PER2 GMNN PGK1 ABCC3 SLC16A4 GSDMB BORA PEX11A KBTBD7 CCSER2 MARCHF6 TUBE1 MEPCE ZNF367 GBP3 SORD ARHGAP11A PELI2 TPCN2 LNX1 BBIP1 XYLT1 KIF20A MBOAT1 VGLL3 STRIP2 MAGI3 PRTG GLUL TRIM73 AGFG2 KCNB2 FBXO5 H2AC11 EVI2A MMP10 MICAL2 HNRNPD NDUFB10 CDCA2 KIF18A KLF3 TTPA CHST11 BEND7 BMP4 SHLD1 NCOA7 C1QTNF3 GIMAP4 ABCA1 ZNF621 BCOR DRC9 HOXB7 ITPR1 USP43 TMCO6 CDCA5 RNF113A ARHGAP32 ELOF1 COX18 APCDD1L GOLPH3L CDCA3 ADAMTS5 ZNF304 LRRC15 SLC35G1 JUNB ARHGAP29 EPHX4 PTCHD4 LUC7L ACTRT3 TIMM8A PIK3R1 RHOC ARHGAP31 VSTM4 SNX9 SRCIN1

Column: LSA-2018-00228_TableS4.xlsx-Summary_aKG_Effect_DEG_Lists-143B_RMA_process_155_common_DEGs_in_aKG_Diff_Effect_and_aKG_Null_Effect
Genes (149): ZNF117 KLHL9 PLPBP SMIM13 PAPPA STX2 NSDHL SRGAP1 RGS4 MAP3K12 GPR107 GATM ANKRD29 MKI67 ARLN CLMN HMGA2 CHD2 TNFRSF9 PDE4D TCP11L2 SYNJ2BP XPNPEP3 NOVA1 CYB5R3 LLPH RNASEL MICAL2 DBT CCL28 RIC1 METTL13 TGFB2 BMP2 TTBK2 CRYGS SLC4A7 RFX3 KLHL29 RBM14 ZBTB38 PCDH9 GPATCH2L MRPL35 DIP2A SLIT2 SAMD5 PTPN21 ENPP1 MICALL1 PTPRD MTRF1 RUFY3 NDUFA11 SAT1 KIF2C EPG5 MRPL4 INSR PHTF1 ICMT DNASE1 ZNF426 RBM43 KIF1A EFNB2 GDPD1 HNRNPU ESCO2 CD58 STYX MCAM SIX4 CNIH4 BIRC5 MRPL41 PITPNC1 ANGPT1 ZNF225 FMO5 LINGO2 MYEF2 MLX SLC25A36 FOXA2 BRWD1 NAPA SEMA7A SLC40A1 CREB5 HOXB5 ST6GALNAC4 HSPH1 COL8A1 CXCL8 TRIM45 DCAF13 NRCAM DCC PAG1 BRCA1 SOX4 PPP1R9A ERAP2 LAMA4 TBC1D30 ZNF391 IRAK2 GGCX CLEC2D VPS13A MRTFA FAH BCL6 SAV1 ZNF836 SREK1IP1 MSRA SPATA7 TSGA10 ICAM1 CSMD2 GREM1 ALS2 SLC25A37 CEBPD OGT PARVA MPDZ GART CENPI PCNX1 RUNX1T1 ZBTB1 ZNF548 COL4A4 BEND6 ZNF302 KALRN TXNIP ST7L FN1 DLG3 STK17B PA2G4 PARP8 COL22A1 RHOJ NRP2

Column: LSA-2018-00228_TableS4.xlsx-Summary_aKG_Effect_DEG_Lists-143B_RMA_process_11_common_DEGs_in_Up_and_Down_of_rho_0_rho_aKG_Null_Effect
Genes (11): DOCK1 GLS PSMG4 SLC13A3 RPL31 IDS VSIG10 HDAC8 NR2C1 ALDH1A3 SLC4A8

Column: LSA-2018-00228_TableS4.xlsx-aKG_Rescue_Effect-Gene_Symbol
Genes (375): CSMD2 SLC1A4 PHLDA2 SPATS2 ENPP1 ASF1B H4C2 GARRE1 CLEC2D CDCA8 PRR9 PDGFD DAAM1 FOXF1 ABCG1 KLF3 LETM2 KLHL24 TRIB2 LY96 OXCT1 CENPW MARCHF6 HSPH1 MMP10 ERN1 ALS2 MSRA MRPL4 DLD MTFR2 COL8A1 POLR3K SRCIN1 RERE PELI2 TBC1D30 CACNA2D3 SIM2 ZBTB38 SYCP2 CTC1 BAG2 RIC1 RFX3 GLUL HERPUD1 DGKE MED28 BEND6 BBIP1 RUNX1T1 METTL13 PSMC3 JMJD1C TCIM SHROOM4 PDS5A OGT GSDMB PCMTD2 TCEA1 PNPO NDUFA11 KLHL29 PANK2 CREB5 DUSP6 PAK3 LPAR3 JUNB CRYGS KDM6B BPGM AOX1 NDUFB10 SUV39H1 ATP7A CLCN6 INSIG2 SNRNP25 FGD4 LUC7L HIRIP3 DCLK1 MAD2L1 TFAP2A KALRN KIF2C HSPB1 ANGPT1 MAGEA3 CBFA2T2 MCTP2 GDF11 KIF18A ZNF107 EBAG9 SLC2A3 ARHGAP11A LLPH SGK1 ACTL8 LRATD2 C1QTNF3 SLC6A6 SAXO6 LCTL ZNF117 MEGF11 ETV6 PIK3R1 SLC7A8 KSR1 LINGO2 KIF20A FAH GGCX BIRC5 SFXN4 BRCA1 COL27A1 MRPS34 CAPRIN2 NAPA RSPO2 KRCC1 ST7L ZNHIT1 MRPL41 IL24 DOCK3 ZMYM2 HNRNPF ARHGAP29 EML6 PTGS2 ANKRD36B RUFY3 CSGALNACT2 PTCHD4 POLE3 GMNN ENO2 KCNB2 PLPP3 SUFU DMTF1 MRPL35 TTBK2 RNF113A SPC24 NALF2 COL4A4 GPATCH2L SLC35G1 ENDOV TNFRSF9 GOLGA8A POMZP3 MCAM SRGAP3 SLC38A2 ST6GALNAC4 BCOR TIMM8A BORA CYB5R3 SNX9 PPP2CA ANKRD10 CCDC32 RBM14 HOPX CCSER2 NAP1L3 CNIH4 TUBE1 PRRG4 NRP2 ARHGEF26 JHY DNASE1 ITPRIPL1 SLC5A3 NRCAM RGS4 LTAP1 PHTF1 ORC1 FGFR1OP2 TRAPPC4 TMCO6 CRTAP PCDH7 CXCL8 MEPCE TBC1D32 POLD3 PLPBP ZNF700 CEBPD MLX TMEM178A BEND7 SLC25A36 BRWD1 SOX4 IRAK2 PLD6 TPCN2 SLC25A37 GPR107 KLF13 PTPN21 PFDN6 NREP USP43 CBX2 GDPD1 GRIP1 AKR7A2 CENPI LSM7 DPYD MAGEA6 POLR2L TACO1 HPSE CCNL2 MICOS13 MTRF1 ZNF367 NOL4L TTPA CCND3 HNRNPU RRP36 PDZD2 TSGA10 ZBED4 MAGI3 SKP2 CHD2 GLIS3 ICMT ZBTB1 PIK3CD CHAC2 PDE12 GINS4 STX2 INSR MAP3K12 CLMN DNAH1 FAM174C RMND5B ANKRD29 RNASEH2B DHTKD1 ACOX2 ITPR1 SLC4A4 POLA2 KIF20B IL6ST PGLS MPDZ TTLL3 NCOA7 SOX13 ELOF1 FBXO5 CDCA2 VPS13A ISG20L2 BCL6 ACKR3 CYP27C1 FMO5 XPNPEP3 C1orf52 ESCO2 ABCC3 TRAK1 BICD1 KLHL9 LIF GIMAP4 SVIP PNRC1 ADGRB3 UBE2L3 MKI67 HNRNPD SHLD1 FRAS1 EXO1 KBTBD7 PSMA3 CDCP1 FGF9 TICRR TRIM73 RHOB KITLG CDCA5 ATOH8 ITSN2 DTL TIMM8B TUFM FAM43B RAPGEF4 CDCA3 FANK1 ESX1 SLC26A7 AGFG2 DLX1 ANKRD36C CD58 JAKMIP3 PTPRD IL1A SLC39A10 COX5A KBTBD6 MYH3 NSDHL DST FCRLB BHLHE40 PITPNC1 RBM39 PA2G4 MMACHC HSPD1 PHB1 SEMA4B HPDL ICAM1 PAG1 EFHB PPP1R9A TRIB3 IL1B IRX1 SH3TC2 TM4SF1 VLDLR PGK1 SLC4A7 BAZ2B EIF1 SAT1 PTK7 EID3 RAPGEF2 NLRP3 TCP11L2 PCNX1 CCDC15 SCN8A DIP2A MANEAL ARHGAP31 SERTAD4 HIVEP2 PCDH9 PDE4D VEGFA CDKN1A ZNF621

Column: LSA-2018-00228_TableS4.xlsx-aKG_Enhance_Effect-Gene_Symbol
Genes (174): BMP4 SNN TIGD7 ZNF426 COL7A1 STK17B STRIP2 SIX4 PALM2AKAP2 XYLT1 NMI TMEM107 RHOC SAMD5 CHST11 TGFB2 CCL28 SUN3 PARVA SOWAHC PTPRF PLPP4 SMAD7 TRIM27 MICALL1 SRGAP1 ATP10A PARP8 EVI2A FOSL2 JARID2 RNASEL NFATC2 GREM1 FOXA2 SC5D PRKDC DLC1 KBTBD11 ADAMTS1 SORD SH3GL3 MAGEL2 DCC ATF7IP2 LBH PPP1R12B MRTFA SEMA7A RGCC MBOAT1 ERAP2 ZNF407 TXNIP SPATS2L ADAMTS5 RBM43 DBT ZNF548 BLID VASN CYP2U1 ZNF302 APCDD1L ARRDC4 FAP CLN8 ZNF175 KIF1A PSRC1 ZNF268 VGLL3 POLI IFT81 DSP EPHX4 COQ10B MBOAT2 ABCA1 TOR1AIP2 GBP3 GART CD93 RBM15 SLC16A4 GSAP EPG5 TSPYL4 ZNF451 COL5A3 VSTM4 COX18 SYNJ2BP XKRX GOLPH3L PEX11A UNC5B STYX SPATA7 FN1 DLG3 H2BC5 ZNF836 ACTRT3 NOX4 ELOVL6 GATM ZBED8 BMP2 PER2 TRIM59 PTHLH PAPPA SREK1IP1 ADAMTS6 GASK1A LAMA4 NIPAL4 TM4SF18 FAM174B HOXB5 RHOJ EFNB2 SERPINE1 SLIT2 TBX3 LRRC15 DRC9 ZNF304 SLC40A1 SLCO5A1 LNX1 NRROS MAML3 NEDD9 H2AJ ZNF776 MANSC1 MYEF2 DCLK1 GABRE SCAI ZNF225 CLK4 HOXB7 COL22A1 ZNF391 HMGA2 H2AC11 IDH1 TRIM45 SMIM13 ARHGAP32 ALCAM DLG1 MICAL2 ARLN HSPA2 PLPP6 C21orf58 SLFN11 LRIF1 TTC39B HAS2 WNT7A STN1 UNC5D DCAF13 PRTG SAV1 TOB1 NOVA1 SPHK1 HOXB6

Column: LSA-2018-00228_TableS4.xlsx-genes_target_of_HIF1a-DM-aKG-sensitive_genes_that_are_targets_of_HIF1a
Genes (15): SMAD7 SERPINE1 ENO2 SPHK1 FN1 HSPB1 ITPR1 CDCP1 CXCL8 CDKN1A VEGFA SLC16A4 IL1B PTGS2 NOX4

Column: LSA-2018-00228_TableS4.xlsx-genes_enriched_for_EP300-GENES_SHOWN_BY_ENCODE_TO_BE_IN_ep300_ChIP-SEQ_EXPERIMENTS
Genes (332): LLPH PNRC1 TUBE1 FGF9 TIGD7 LSM7 MED28 CHST11 SIX4 TACO1 BRCA1 LETM2 ZNF367 GABRE GLIS3 RHOB BMP4 ALCAM SYCP2 MEPCE TXNIP GOLPH3L SNX9 STYX SAV1 ZNHIT1 SERPINE1 PDGFD HOPX GMNN KIF18A ZNF268 STN1 MAML3 POLR3K MICALL1 HOXB6 PDE4D BORA HNRNPD TIMM8B UBE2L3 BBIP1 ELOF1 NOVA1 ZNF548 SLC38A2 KSR1 DST CHAC2 TRIB2 APCDD1L DLG1 NIPAL4 SORD ZBTB1 ZNF302 FAH MAGEL2 ENPP1 EBAG9 LRRC15 TMCO6 BCOR VASN RRP36 PITPNC1 BHLHE40 MRPS34 LY96 BCL6 MRPL4 H2BC5 ORC1 VPS13A MANSC1 FAP DLC1 NRCAM RBM39 ZNF391 HSPH1 PANK2 KBTBD7 PPP2CA PDS5A RAPGEF4 H2AJ SNRNP25 TRIM45 IL1B PCMTD2 CSGALNACT2 IL24 GLUL SPATS2L FAM174B XPNPEP3 POLI SEMA4B PSMC3 INSIG2 RERE LBH LUC7L POLE3 ALS2 CYB5R3 INSR TMEM107 GDPD1 SOX4 DUSP6 PCDH9 ATP7A DTL H2AC11 LPAR3 PSMA3 KBTBD11 TPCN2 KIF2C FOSL2 MAGI3 ABCC3 SLC35G1 VLDLR BAG2 ADAMTS6 ZNF451 EIF1 TTPA TCP11L2 METTL13 IDH1 BPGM POLR2L CENPW BIRC5 POLD3 GINS4 RBM15 SOWAHC ATP10A ENDOV GPR107 DGKE STK17B DRC9 CLCN6 PCNX1 SAT1 HSPD1 CCDC15 ETV6 PDE12 NEDD9 TBX3 IL1A ACOX2 TCEA1 PTGS2 ST7L SLFN11 ANKRD36B GBP3 ITPR1 JMJD1C RNF113A GGCX HSPA2 SREK1IP1 RMND5B MPDZ SKP2 DCAF13 COX18 PHB1 PARVA FOXA2 LRATD2 ST6GALNAC4 RUNX1T1 SLC39A10 HIVEP2 NAPA BRWD1 PGK1 KIF20B TTC39B GART SLC25A37 EFHB ASF1B HIRIP3 SLC5A3 NCOA7 ANKRD10 ICMT CYP2U1 ABCG1 HERPUD1 EXO1 LRIF1 CD58 PLPBP IL6ST SUFU CLEC2D TGFB2 ABCA1 DAAM1 KBTBD6 SEMA7A ZNF304 PLD6 PER2 HOXB5 PEX11A ZNF621 ZNF426 CHD2 UNC5B HNRNPF COL4A4 PARP8 IRAK2 MLX HSPB1 PNPO MEGF11 DLD CDCA5 SLC25A36 TM4SF1 ZNF225 TRIM59 SFXN4 TFAP2A MMACHC KLHL9 VEGFA SMAD7 KIF20A SH3TC2 EPG5 ZBED4 FGD4 TTBK2 ZNF776 PA2G4 DPYD ADAMTS5 IFT81 CCND3 TUFM ARHGAP31 H4C2 COL5A3 ITSN2 RNASEH2B SPATS2 ADAMTS1 HNRNPU ZNF700 TOR1AIP2 DMTF1 XKRX PPP1R12B DSP COQ10B NDUFA11 BAZ2B HAS2 DBT FN1 PAPPA NDUFB10 ICAM1 NMI KLF3 POMZP3 JUNB COL8A1 PRKDC SLC6A6 USP43 CDCA2 MICAL2 SAMD5 RAPGEF2 CNIH4 CDCA8 FAM43B SLC2A3 DLX1 PIK3R1 KRCC1 ERN1 OGT KIF1A ARRDC4 MRTFA TRAPPC4 CLK4 AGFG2 ITPRIPL1 GARRE1 ELOVL6 RBM14 DIP2A SERTAD4 RBM43 ARHGAP32 TRIB3 ATF7IP2 CCNL2 SLC1A4 TOB1 ZNF107 SVIP MRPL41 PTPRF MRPL35 SLC7A8 RUFY3 CBX2 RFX3 COL7A1 KDM6B COX5A KLHL24

Column: LSA-2018-00228_TableS4.xlsx-mtDNA_Effect_Size_Thresholding-Gene_Symbol; LSA-2018-00228_TableS4.xlsx-mtDNA_Annotations-Gene_Symbol
Genes (6): MT-ATP6 MT-ND2 MT-CO2 MT-ND6 MT-ND4 MT-CO1
